Paper: PMC8028235
Gene lists read by software from the paper's tables and supplementary files (Rummagene). Names were converted to human gene symbols, whatever the organism studied; row order is not kept.

Column: 12859_2021_4090_MOESM1_ESM.docx-4-Variants_of_Interest_1
Caption: The overview of the PBVI method is described in Fig. **1**  Additional file 1. Table S1. Summary of simulated variants. VAFs were binned into 0.01, expressed as lower limit (inclusive)-upper limit (exclusive). Table S2. Sensitivity calculated for VAFs tested. VAFs were binned into 0.01, expressed as lower limit (inclusive)-upper limit (exclusive). Table S3. Mean minimum VAF detected for every combination of reference allele and alternate nucleotide in PIK3CA at 600 × test sample depth. Table S4. Number of variants identified by PBVI-OG, LoFreq, and Vardict variant callers. Table S5. Variants of interest identified in 27 overgrowth samples
Genes (6): AKT1 KRAS PIK3R1 PHLPP1 GNAQ PIK3CA
